Paper: PMC9205783 (part 2 of 2)
Source: Rummagene, which extracts columns of genes from supplementary tables. Genes are given as human symbols even where the study used another organism, and not in the table's order.

Column: 41591_2022_1850_MOESM3_ESM.xlsx-Supplementary_Table_5-Unnamed_2
Caption: proteins significantly dysregulated (false discovery rate (FDR)-adjusted P < 0.05) across stages of fibrosis, **1**  Supplementary Tables 1–29
Genes (819): A1BG, A1CF, AADAT, ABAT, ABCB1, ABCC6, ABCE1, ABRACL, ACACB, ACADS, ACADSB, ACAT2, ACBD3, ACIN1, ACO1, ACOX2, ACSL1, ACSL5, ACSM2B, ACSS2, ACTA2, ACTB, ACTN1, ACTN4, ACTR3, ACY3, ADAMTSL4, ADH1A, ADH1B, ADH1C, ADH6, ADK, AEBP1, AFMID, AGFG2, AGL, AGPAT3, AGRN, AHCY, AHNAK, AHSG, AHSP, AIDA, AKAP12, AKR1B1, AKR1B10, AKR1C1, AKR1C4, AKR1D1, AKT2, ALAD, ALDH1L1, ALDH2, ALDH3A2, ALDOC, ALPL, AMDHD1, ANK3, ANXA1, ANXA11, ANXA13, ANXA2, ANXA3, ANXA4, AOX1, AP2A1, AP3S1, APEH, APOH, APOL3, ARFIP1, ARG1, ARHGAP1, ARHGDIB, ARHGEF1, ARPC1B, ARPC2, ARPC3, ARPC4-TTLL3, ARPC5, ARRDC1, ASL, ASPDH, ASPG, ASPN, AUP1, BAG3, BAZ1B, BCL2L2, BCLAF1, BGN, BHMT, BHMT2, BLVRB, BPGM, BPNT2, BRCC3, BUB3, C11orf96, C1QB, C1QC, C1S, C7, CA1, CA2, CAD, CALCA, CALD1, CALU, CANX, CAP1, CAPG, CAPN2, CAPNS1, CAPZA1, CAPZA2, CAPZB, CAT, CAV2, CCDC158, CCDC90B, CCS, CD44, CD58, CD59, CD63, CD70, CD74, CD81, CD9, CD99, CDC34, CDC42, CEP350, CFH, CFL1, CHID1, CHMP4B, CIRBP, CKAP4, CLEC3B, CLEC4G, CLEC4M, CLIC1, CLINT1, CLIP2, CLN3, CLPTM1, CLSTN1, CMAS, CMBL, CNN2, CNN3, CNOT12, COL12A1, COL14A1, COL1A1, COL1A2, COL3A1, COL4A1, COL4A2, COL5A2, COL6A2, COL6A3, COL6A6, COMMD4, COMMD9, COPB2, CORO1A, CORO1C, COTL1, COX8A, CP, CPA3, CPD, CPPED1, CRIP1, CRIP2, CRYAB, CRYL1, CSRP2, CTH, CTNNA1, CTSC, CUL2, CUX1, CYFIP1, CYGB, CYP2B6, CYP2C19, CYP2C8, CYP2J2, CYP4A11, CYP4F11, CYP4F2, CYP4F3, CYP8B1, CYRIB, DAG1, DBI, DCAF11, DCN, DCTN2, DCXR, DDAH2, DDC, DDX39A, DHCR24, DLD, DLG1, DNAJB11, DNAJB2, DNAJC8, DNM2, DNPEP, DOCK1, DPT, DPYS, DPYSL2, DSTN, DTD1, DTNA, DTYMK, EBP, EEA1, EHD1, EHD3, EHD4, EIF2AK2, EIF2B3, EIF5, EMC1, EMD, EMILIN1, EMILIN2, ENDOD1, ENG, ENTPD5, EPB41L2, EPB41L5, EPB42, EPHX1, EPHX2, EPS15, EPS15L1, ERH, ERICH5, ESRP2, ESYT1, ESYT2, ETF1, EVL, EWSR1, EXOC2, EXOC7, F13A1, FABP4, FABP5, FAHD2A, FARSA, FAS, FAU, FBLL1, FBLN1, FBLN2, FBLN5, FBN1, FBXO22, FDPS, FGL1, FHL1, FHL2, FHL3, FKBP1A, FKBP4, FKBP9, FLNA, FN1, FOXK1, FTCD, FUBP1, GALE, GALNT1, GALNT2, GATAD2B, GCA, GCK, GCLC, GCSH, GGACT, GGT5, GLIPR2, GLUD1, GLYAT, GMDS, GNE, GNG12, GNMT, GOLM2, GPD1, GPD1L, GPNMB, GPR180, GPT2, GPX3, GRB2, GRHPR, GSK3B, GSN, GSTA1, GSTA2, GSTP1, GSTZ1, GTF2I, GUF1, GYS2, H1-10, H1-2, H1-4, H1-5, H2BC26, H3C4, HAAO, HACD3, HADH, HAGH, HBA1, HBS1L, HCLS1, HEPH, HEXB, HGS, HK1, HKDC1, HLA-A, HLA-B, HLA-DRA, HLA-DRB1, HMGA1, HMGB1, HMGB2, HMGCS1, HMGCS2, HMGN1, HMGN4, HNRNPA0, HNRNPA1, HNRNPAB, HNRNPDL, HNRNPH3, HNRNPK, HNRNPR, HNRNPUL2, HP1BP3, HPD, HSD17B6, HSPA2, HSPB6, HYOU1, IDE, IDH1, IDH3G, IFI16, IFIT3, IGFBP7, IGLL5, IKBIP, ILF3, ILK, INHBE, IQGAP1, IRF9, ISYNA1, ITGA8, ITGAV, ITGB1, ITPR2, JCHAIN, KCTD12, KHDRBS1, KHK, KIF11, KIF5B, KRT1, KRT17, KRT18, KRT19, KRT6A, KRT7, KRT8, KRT85, KTN1, LAMC1, LASP1, LCP1, LDHB, LEMD2, LGALS3, LGALS3BP, LGALS9, LHCGR, LHPP, LILRB1, LIMA1, LLGL1, LMAN1, LMNA, LMNB1, LMNB2, LOC102724971, LPCAT2, LPCAT3, LPIN2, LPP, LRP1, LRRC59, LSM3, LSM6, LSP1, LSS, LTBP1, LTBP4, LUM, LXN, LYRM4, LYVE1, MACROH2A1, MACROH2A2, MAOB, MAP4, MAPK1, MAPK3, MAPRE2, MAPRE3, MARCKS, MARCO, MAT1A, MAT2A, MBLAC2, MCAM, MCC, ME2, MECP2, MFAP4, MKRN2, MNDA, MPDZ, MPO, MPRIP, MRC2, MRI1, MRPL11, MRPL24, MRPL54, MSN, MSRA, MST1, MT-CO1, MTHFD1, MTHFD1L, MVP, MXRA7, MYH10, MYH9, MYL12A, MYL6, MYL6B, MYLK, MYO1D, NAPRT, NASP, NCBP2, NCF2, NCKAP1, NDUFA13, NDUFA9, NDUFB5, NDUFB9, NDUFS6, NDUFS7, NEBL, NEGR1, NES, NEXN, NF1, NFIA, NFKB2, NFYC, NGRN, NIBAN2, NID1, NID2, NIT2, NLN, NME3, NPR3, NRAS, NT5C2, NT5DC1, NT5E, NUCB1, NUCLEOLIN, NUMA1, OAT, OGN, OLFML3, OPHN1, OPLAH, OSBPL9, OXLD1, PA2G4, PAICS, PALM, PAPSS1, PARVA, PBLD, PCBD1, PCDH7, PCGF6, PCK2, PCNA, PCOLCE, PCYOX1, PCYT2, PDAP1, PDCD10, PDCD4, PDK4, PDLIM1, PDLIM3, PEA15, PFDN4, PGM1, PGM5, PGRMC1, PHLDB1, PICALM, PIGR, PKLR, PKM, PLCL1, PLEC, PLEKHO2, PLIN3, PLP2, PLS3, PLXDC2, PML, PNP, PNPT1, PON1, PPA1, PPIG, PPL, PPP1CA, PPP1R12A, PPP1R12C, PPP1R18, PPP1R2, PPP1R9B, PPP3R1, PRDX2, PRELP, PRKRA, PRMT1, PRMT8, PROCR, PRPF40A, PRPS1, PRPSAP2, PRR12, PRRC2C, PSMB1, PSMB5, PSMB6, PSMB7, PSPH, PTMA, PTMS, PTPN11, PTPN6, PUS1, PXDN, PXN, PYCARD, QDPR, QKI, QNG1, QPRT, RAB35, RAB6A, RAC2, RAD50, RALY, RANGAP1, RASA3, RAVER1, RBBP4, RBM12, RBM25, RBM3, RBMX, RBP1, RBP5, RBPMS, RCC2, RCN2, RDH10, RDH16, RECQL, REEP6, RGN, RGS10, RGS3, RHOA, RHOB, RNF170, RNPS1, ROCK2, RPA1, RPAP3, RPL18, RPL23A, RPL31, RPL35, RPL36, RPL36A, RPLP2, RPS21, RPS25, RPS6KA3, RPSA, RRAS, RRBP1, RRM2B, RTN4, RTRAF, S100A10, S100A11, S100A13, S100A16, S100A6, S100A8, S100A9, SAFB, SAMHD1, SAR1B, SARDH, SARNP, SCAMP3, SCRN1, SEC14L2, SEC61B, SELENBP1, SELENOO, SERPINA1, SERPINB1, SERPINB8, SERPINB9, SERPINF1, SERPINH1, SET, SF3B1, SF3B2, SF3B4, SFXN1, SH3BGRL, SH3BGRL3, SH3GL1, SH3GLB1, SHTN1, SLC20A2, SLC22A1, SLC25A1, SLC25A24, SLC27A2, SLC27A5, SLC2A2, SLC37A4, SLC4A1, SLCO1B1, SLCO1B3, SMIM20, SMURF1, SNRNP70, SNRPA1, SNRPB2, SNU13, SNW1, SNX12, SNX18, SOD1, SOD3, SORBS1, SORD, SP100, SPAG9, SPARC, SPATA25, SPTAN1, SPTBN1, SPTBN2, SQSTM1, SRI, SRM, SRP14, SRP68, SRP9, SRRT, SRSF2, SRSF3, SRSF7, SSB, SSBP1, SSR1, SSRP1, STAT1, STIP1, STK24, STMN1, STMN2, STX4, STX7, STXBP5, SUB1, SULT1A2, SULT1E1, SUMF1, SUMO3, SUOX, SUSD2, SYMPK, SYPL1, TACC1, TACO1, TAF15, TAGLN, TAGLN2, TAX1BP3, TBCB, TCEA1, TCEAL3, TECR, TES, TGFB1I1, TGFBI, TGOLN2, THBS1, THEM6, THRAP3, THY1, THYN1, TINAGL1, TJP1, TLN1, TLN2, TMBIM1, TMED1, TMEM109, TMOD3, TMPO, TMSB10, TMSB4X, TNC, TNS1, TNS3, TNXB, TOP1, TOR1AIP1, TPD52L2, TPM1, TPM4, TPR, TRAPPC9, TRIM28, TRIOBP, TRIP10, TRIP6, TRPM7, TSLIG3B, TSPO, TTC36, TTPAL, TUBB, TWF2, TXNDC12, TXNDC5, TXNL1, U2SURP, UBE2I, UBQLN4, UBTF, UPB1, UQCRC2, UQCRFS1, UQCRQ, UTRN, VAMP5, VASP, VAT1, VCL, VILL, VIM, VPS11, VPS26A, VPS28, VPS35L, WDR37, WWOX, XRCC5, YBX3, YWHAB, YWHAH, YWHAQ, YWHAZ, ZC3HAV1, ZFYVE19, ZMPSTE24, ZYX

Column: 41591_2022_1850_MOESM3_ESM.xlsx-Supplementary_Table_6-Unnamed_2
Caption: proteins significantly dysregulated (false discovery rate (FDR)-adjusted P < 0.05) across stages of fibrosis, **1**  Supplementary Tables 1–29
Genes (171): AADAT, AASS, ACAT1, ACO1, ACOT9, ACOX2, ACSS3, ADH6, AGK, AGL, AGXT, AHCY, AK3, ALDH6A1, AMDHD1, ANXA2, AOX1, ARG1, ASGR1, ASL, ASS1, ATL3, BAX, CA2, CAP1, CAPG, CARS1, CCS, CCT3, CCT7, CD58, CD82, CFL1, CHRDL1, CIAO1, COPA, COPE, COPG2, CORO1C, CRYL1, CS, CST3, CSTB, CTH, CYB5A, CYP1A2, DCAF11, DNAJB4, DNLZ, DNM1L, DPP4, DUT, EMC3, ERGIC1, ERP29, ERP44, ETF1, FABP4, FABP5, FAF2, FBXO2, FDXR, FKBP2, FLNB, FMO5, FN1, GALE, GATM, GCHFR, GCN1, GGT1, GHITM, GLYCTK, GNMT, GOT1, GPT, GPT2, GRHPR, GSTA1, GYS2, HAAO, HAL, HEXB, HNMT, HSD17B2, IARS1, KIF5B, KRT18, KRT19, KRT6A, LETM1, LIME1, LNPK, LPA, LPGAT1, LRPPRC, MACF1, MAP4, MAT1A, MAT2A, MCU, MDH1, MPST, MRPS24, MSN, MTCH2, MTHFD1, MVP, MX1, MYO6, NCSTN, NFYC, NME1, NME2, NUDT16, NUDT19, OAT, OLA1, OPA1, OSBPL2, PACSIN3, PAH, PBLD, PDHB, PDIA5, PDLIM1, PEPD, PGM1, PHYHD1, PLEC, PLIN1, PLIN2, PMPCA, PNPT1, PPP6R2, PRDX6, PSMD11, PTMS, PTPN11, PWWP2A, PXMP2, RDH16, RIDA, S100A10, SEC14L2, SEC23A, SEC23IP, SEC24A, SEC24C, SEC31A, SELENBP1, SHTN1, SLC25A6, SLC27A5, SORD, SPTAN1, SPTBN1, SQSTM1, STX18, TECR, TMOD1, TMT1A, TOMM40L, TP53I3, TRAPPC2L, TRMT10C, TTC33, TUBA1B, UGT1A3, USO1, YWHAH

Column: 41591_2022_1850_MOESM3_ESM.xlsx-Supplementary_Table_7-Unnamed_2; 41591_2022_1850_MOESM9_ESM.xlsx-FigED4_b-Gene_name
Caption: proteins significantly dysregulated (false discovery rate (FDR)-adjusted P < 0.05) across stages of fibrosis, **1**  Supplementary Tables 1–29
Genes (157): A2M, AFM, AGT, AHSG, ALB, ALDOB, ANPEP, APCS, APOA1, APOA2, APOA4, APOB, APOC1, APOC3, APOC4, APOF, APOH, APOL1, APOM, ASAP1, ATRN, AZGP1, B2M, BCHE, BTD, C1QB, C4A, C4BPA, C4BPB, C4B_2, C6, C7, C8B, C8G, C9, CAMP, CD14, CD44, CD5L, CDH5, CFD, CFI, CFP, CLEC3B, CLU, CNDP1, COLEC11, COMP, CP, CPB2, CPN1, CPN2, CRP, CSF1R, CST3, DBH, ECM1, EFEMP1, ERN1, F10, F11, F13A1, F2, F5, F7, F9, FBLN1, FCGBP, FCN2, FCN3, FETUB, FGA, FGB, FGG, GALNT5, GC, GOLGA4, GPLD1, GPX3, HABP2, HGFAC, HP, HPR, HPX, IGFALS, IGFBP3, IGLL1, IGLL5, ITIH1, ITIH2, ITIH3, ITIH4, JCHAIN, KDR, KLKB1, KNG1, KRT18, LAMP2, LCAT, LGALS3BP, LNPEP, LOC102724971, LTF, LUM, LYVE1, LYZ, MASP1, MASP2, MMP2, NRP1, ORM1, ORM2, PCYOX1, PEPD, PI16, PIGR, PLG, PLTP, PLXDC2, PON1, PON3, PPBP, PRDX1, PRG4, PROC, PROCR, PROS1, PROZ, QSOX1, RBP4, RYR2, SAA4, SELENOP, SELL, SERPINA1, SERPINA10, SERPINA3, SERPINA4, SERPINA7, SERPINC1, SERPIND1, SERPINF1, SERPINF2, SHBG, TF, TFRC, TGFBI, THBS1, THBS4, TNXB, TTR, VASN, VCAM1, VNN1, VTN, VWF, WFDC3

Column: 41591_2022_1850_MOESM3_ESM.xlsx-Supplementary_Table_8-Unnamed_2
Caption: proteins significantly dysregulated (false discovery rate (FDR)-adjusted P < 0.05) across stages of fibrosis, **1**  Supplementary Tables 1–29
Genes (39): A2M, ALDOB, APCS, APOC4, APOL1, BCHE, BTD, C7, CDH5, CNDP1, EFEMP1, ERN1, F11, F2, F5, FBLN1, FCN2, FCN3, HPR, IGLL5, ITIH1, KLKB1, LCAT, LGALS3BP, MMP2, PEPD, PLTP, PROC, QSOX1, SERPINA4, SERPINC1, SERPIND1, SHBG, TGFBI, THBS1, TNXB, TTR, VCAM1, VWF

Column: 41591_2022_1850_MOESM3_ESM.xlsx-Supplementary_Table_9-Unnamed_2
Caption: proteins significantly dysregulated (false discovery rate (FDR)-adjusted P < 0.05) across stages of fibrosis, **1**  Supplementary Tables 1–29
Genes (65): A2M, APCS, APOC1, APOC4, APOF, APOL1, APOM, ASAP1, AZGP1, B2M, BCHE, C6, C7, CD5L, CDH5, CLU, CNDP1, COLEC11, CSF1R, EFEMP1, ERN1, F10, F11, F2, F5, F9, FBLN1, FCGBP, FCN2, GALNT5, GPLD1, HGFAC, HP, HPR, IGFBP3, IGLL5, ITIH1, JCHAIN, KLKB1, LCAT, LGALS3BP, LUM, LYVE1, MMP2, NRP1, ORM2, PIGR, PLTP, PON1, PRG4, PROC, QSOX1, RBP4, RYR2, SAA4, SERPINA1, SERPINA4, SERPINC1, SERPIND1, SHBG, TGFBI, TNXB, TTR, VCAM1, VWF

Column: 41591_2022_1850_MOESM3_ESM.xlsx-Supplementary_Table_10-Unnamed_2
Caption: proteins significantly dysregulated (false discovery rate (FDR)-adjusted P < 0.05) across stages of fibrosis, **1**  Supplementary Tables 1–29
Genes (45): A2M, APCS, APOC1, APOF, APOL1, ASAP1, AZGP1, BCHE, C7, CNDP1, COLEC11, CSF1R, EFEMP1, F10, F11, F2, F5, F9, FCGBP, FCN2, FCN3, HPR, IGFBP3, IGLL5, ITIH1, JCHAIN, KLKB1, LCAT, LGALS3BP, LUM, LYVE1, MMP2, NRP1, ORM2, PIGR, PLTP, PRG4, PROC, QSOX1, RBP4, SERPINC1, SERPIND1, SHBG, TGFBI, VCAM1

Column: 41591_2022_1850_MOESM3_ESM.xlsx-Supplementary_Table_11-Unnamed_2
Caption: proteins significantly dysregulated (false discovery rate (FDR)-adjusted P < 0.05) across stages of fibrosis, **1**  Supplementary Tables 1–29
Genes (5): ALDOB, APOA2, FCN3, MASP2, PRG4

Column: 41591_2022_1850_MOESM3_ESM.xlsx-Supplementary_Table_12-Unnamed_2
Caption: proteins significantly dysregulated (false discovery rate (FDR)-adjusted P < 0.05) across stages of fibrosis, **1**  Supplementary Tables 1–29
Genes (69): A2M, AFM, ANPEP, APOA4, APOB, APOC1, APOC3, APOD, APOE, APOL1, AZGP1, C3, C4A, C5, C7, C8B, C9, CCT3, CFI, COL6A1, COL6A3, CP, CRP, CST3, ERN1, F12, F2, F9, FBLN1, FGA, FGB, FGG, FGL1, GSR, HBG1, HBG2, HP, HRG, HSPD1, IGFALS, IGFBP7, IGLL5, ITIH3, ITIH4, LGALS3BP, LPA, LRG1, LUM, MCAM, ORM1, ORM2, PEPD, PIGR, PLG, PON1, PON3, SELENOP, SERPINA1, SERPINA3, SERPINA5, SERPINA6, SERPIND1, SERPINF1, SERPINF2, SERPING1, TF, TGFBI, TTR, UBA1

Column: 41591_2022_1850_MOESM3_ESM.xlsx-Supplementary_Table_14-Unnamed_2
Caption: proteins significantly dysregulated (false discovery rate (FDR)-adjusted P < 0.05) across stages of fibrosis, **1**  Supplementary Tables 1–29
Genes (24): AFM, ALDOB, APOF, ASAP1, ATRN, C7, CFH, CLEC3B, F2, FBLN1, FCN2, ITIH4, LBP, LGALS3BP, ORM1, PEPD, PRG4, PROC, QSOX1, SELENOP, SERPINC1, SERPINF1, TGFBI, TTR

Column: 41591_2022_1850_MOESM9_ESM.xlsx-FigED4_d-Gene_name
Genes (37): A2M, AGT, ALDOB, APOA2, BTD, C4BPB, C7, CSF1R, EFEMP1, F10, F9, FBLN1, FCGBP, FCN3, IGLL5, JCHAIN, KNG1, LGALS3BP, LUM, LYVE1, MASP1, MASP2, MMP2, NRP1, ORM1, ORM2, PEPD, PIGR, PLTP, PRG4, PROS1, QSOX1, RBP4, SERPINA10, SERPINF1, TGFBI, VCAM1

Column: 41591_2022_1850_MOESM9_ESM.xlsx-FigED4_e-Gene_name
Genes (9): ALDOB, APOA2, C7, EFEMP1, FCN3, LGALS3BP, MASP2, PIGR, QSOX1

Column: 41591_2022_1850_MOESM8_ESM.xlsx-FigED2_b-c-Gene_name
Genes (369): A1BG, A2M, ACLY, ACTB, ACTBL2, ACTG1, ACTN1, ADIPOQ, AFM, AGT, AHSG, ALB, ALCAM, ALDH1A1, ALDOA, ALDOB, AMBP, AMY1C, ANK1, ANPEP, ANXA2, AOC3, APCS, APMAP, APOA1, APOA2, APOA4, APOB, APOC1, APOC3, APOC4, APOD, APOE, APOF, APOH, APOL1, APOM, ASAP1, ATP5F1A, ATP5F1B, ATRN, ATXN3, AZGP1, B2M, BCHE, BLVRB, BTD, C16orf46, C1QA, C1QB, C1QBP, C1QC, C1R, C1RL, C1S, C2, C3, C4A, C4BPA, C4BPB, C4B_2, C5, C6, C7, C8A, C8B, C8G, C9, CA1, CA3, CAMP, CAT, CCT2, CCT3, CCT5, CCT6A, CCT7, CCT8, CD109, CD14, CD44, CD5L, CDH13, CDH5, CDHR2, CETP, CFD, CFH, CFHR1, CFI, CFL1, CFP, CHL1, CLEC3B, CLU, CNDP1, COL18A1, COL6A3, COLEC11, COMP, CP, CPB2, CPN1, CPN2, CRISP3, CRP, CRTAC1, CSF1R, CST3, DBH, DCD, DPP4, DSG2, ECM1, EEF2, EFEMP1, EIF4A1, ENO1, ENPEP, ENPP2, ERAP1, ERN1, ETF1, F10, F11, F12, F13A1, F13B, F2, F5, F7, F9, FAH, FASN, FBLN1, FCGBP, FCGR3A, FCN2, FCN3, FETUB, FGA, FGB, FGG, FGL1, FLNA, FN1, FUCA1, G6PD, GALE, GALNT5, GANAB, GAPDH, GC, GDI2, GGH, GLIPR2, GNPTG, GOLGA4, GOLM1, GP1BA, GPLD1, GPX3, GSN, GSR, GSTO1, H4C16, HABP2, HBA2, HBB, HBD, HBG1, HBG2, HGFAC, HLA-C, HNRNPA2B1, HNRNPK, HP, HPR, HPX, HRG, HSP90AA1, HSP90AB1, HSP90B1, HSPA5, HSPA6, HSPA8, HSPA9, HSPD1, ICAM1, ICAM2, ICOSLG, IGFALS, IGFBP3, IGFBP4, IGFBP6, IGFBP7, IGLL1, IGLL5, ITIH1, ITIH2, ITIH3, ITIH4, ITLN1, ITSN1, JCHAIN, KDR, KLKB1, KNG1, KRT1, KRT10, KRT16, KRT17, KRT18, KRT2, KRT25, KRT6A, KRT6B, LAMP1, LAMP2, LBP, LCAT, LCP1, LDHA, LDHB, LGALS3BP, LNPEP, LOC102723407, LOC102724971, LPA, LRG1, LTA4H, LTF, LUM, LYVE1, LYZ, MAN1A1, MASP1, MASP2, MBL2, MCAM, MEPE, MGP, MIA3, MIF, MMP2, MMRN2, MST1, NACA, NCAM1, NEO1, NPEPPS, NRCAM, NRP1, NUCLEOLIN, OLFM1, ORM1, ORM2, P4HB, PCOLCE, PCSK9, PCYOX1, PDIA3, PDIA6, PEBP4, PEPD, PF4, PFN1, PGD, PGK1, PGLYRP2, PI16, PIGR, PKM, PLA2G7, PLG, PLTP, PLXDC2, PNP, PON1, PON3, PPBP, PPIA, PRDX1, PRDX2, PRDX3, PRDX6, PRG4, PROC, PROCR, PROS1, PROZ, PRSS2, PSMD1, PSME1, PTGDS, PTMA, PTPRG, PVR, PZP, QSOX1, RAB2B, RARRES2, RBP4, ROBO4, RPL14, RPL18, RPLP2, RPS12, RPS3, RPS6KA3, RPS8, RUVBL1, RYR2, SAA1, SAA2, SAA4, SELENOP, SELL, SERPINA1, SERPINA10, SERPINA3, SERPINA4, SERPINA5, SERPINA6, SERPINA7, SERPINB1, SERPINC1, SERPIND1, SERPINF1, SERPINF2, SERPING1, SHBG, SLC3A2, SOD1, SOD3, SPP2, SRGN, STIP1, TAGLN2, TF, TFRC, TGFBI, THBS1, THBS4, TIMP1, TLN1, TMEM198, TMSB4X, TNXB, TPI1, TPM3, TPM4, TTN, TTR, TUBA1B, TUBB4B, UBA1, VASN, VCAM1, VCL, VDAC1, VILL, VNN1, VPS13A, VTN, VWF, WFDC3, YWHAZ, ZYX

Column: 41591_2022_1850_MOESM10_ESM.xlsx-FigED6_a-Gene_name
Genes (9): APOF, ASAP1, C7, CFH, F2, LGALS3BP, QSOX1, TGFBI, TTR

Column: 41591_2022_1850_MOESM10_ESM.xlsx-FigED6_b-Gene_name
Genes (6): ALDOB, C7, CLEC3B, LGALS3BP, ORM1, SERPINC1

Column: 41591_2022_1850_MOESM10_ESM.xlsx-FigED6_c-Gene_name
Genes (12): AFM, ALDOB, ATRN, FBLN1, ITIH4, LBP, PEPD, PRG4, SELENOP, SERPINC1, SERPINF1, TGFBI
